Paper: PMC11975801
Gene lists read by software from the paper's tables and supplementary files (Rummagene). Names were converted to human gene symbols, whatever the organism studied; row order is not kept.

Column: JNE-37-e13499-s002.xlsx-sTable1_PrimerList-Supplementary_Table_1_List_of_Primer_Sequences_that_were_used_for_qRT-PCR_experiments
Genes (9): APBA2, EGR1, MBP, NR2F1, PACSIN2, PLAGL1, RIMS2, SORCS2, YWHAZ

Column: JNE-37-e13499-s002.xlsx-sTable2_pnd1DMCs-Unnamed_5
Genes (139): ACIN1, ACMSD, ACP5, ADAM11, AGAP2, AHDC1, AJAP1, AKAP8L, ALLC, ALOX5, ANKH, ANXA6, ARHGEF15, ARID3A, ARMC6, ARVCF, BPIFB4, CA5B, CACNA1G, CARD19, CCDC177, CCSER1, CD68, CFAP210, CFAP54, CFAP77, CHD5, CIMIP5, CNTFR, COL4A2, CRADD, DCUN1D2, DNAH17, DOK7, DRC9, DTNBP1, DYNC2I2, EFCAB6, EHD2, EPHA2, EPHA3, ESPN, ETFB, ETHE1, ETV5, EXT2, FABP6, FAHD2A, FHAD1, FLT1, FOXN1, FXYD2, FZR1, GAD1, GATA3, GIPC2, GLIS1, GNG8, GNPTAB, GRB10, GRIN2C, GSG1L, IGSF21, IL21R, IL4R, IL6R, INSYN1, IPCEF1, ITPKB, KATNIP, KLHL23, L3MBTL3, LARGE1, LAT, LEO1, MAPK8IP1, MBOAT1, MBP, MCPH1, MEPCE, MGAT4A, MGAT4B, MNT, MRPS2, MYBPC2, MYO5A, MYOM3, NALCN, NBEAL2, NECTIN1, NEK6, NKD2, NR2F1, NTM, ODAD3, OFD1, OTOG, OTOP2, PAX2, PCDH9, PEX14, PPIG, PREX1, PRICKLE2, RALGDS, RBM20, RECQL, RFX4, RNPC3, RSPH1, SART1, SBK1, SETD1B, SHANK3, SLC43A2, SMARCC2, SORCS2, SOSTDC1, SPNS1, STAB2, STOX1, TARS3, TBC1D22B, TGFB2, TGM4, TMEM120B, TMPRSS6, TNIK, TNS3, TPCN1, TPST1, TRAPPC9, TSHZ2, TYK2, UNC5D, UROS, USH2A, VSIG1, XPO6

Column: JNE-37-e13499-s002.xlsx-sTable4_pnd1-Plagl1-Unnamed_3
Genes (49): ACP5, ADAM11, AHDC1, ARHGEF15, ARID3A, ARMC6, CCSER1, CFAP210, CNTFR, DCUN1D2, DYNC2I2, ESPN, ETV5, FXYD2, FZR1, GATA3, GLIS1, GNG8, GRB10, GSG1L, IL21R, IL4R, IPCEF1, KATNIP, KLHL23, MCPH1, MEPCE, MGAT4B, MNT, MYBPC2, MYOM3, NALCN, NR2F1, NTM, OTOP2, PAX2, RBM20, RFX4, RSPH1, SBK1, SETD1B, SHANK3, SPNS1, STAB2, STOX1, TGM4, TRAPPC9, UNC5D, XPO6

Column: JNE-37-e13499-s002.xlsx-sTable5_tfap2c-Unnamed_3
Genes (59): ACMSD, ACP5, ADAM11, AHDC1, AJAP1, ALLC, ANXA6, ARHGEF15, ARID3A, ARMC6, ARVCF, CCDC177, CFAP210, CIMIP5, CNTFR, COL4A2, DYNC2I2, EFCAB6, EPHA2, ESPN, ETV5, EXT2, FXYD2, FZR1, GAD1, GATA3, GLIS1, GNG8, GSG1L, IGSF21, IL21R, IL4R, IL6R, KATNIP, KLHL23, LARGE1, LEO1, MAPK8IP1, MBOAT1, MCPH1, MGAT4A, MNT, MRPS2, MYBPC2, NALCN, NEK6, NR2F1, ODAD3, OFD1, PAX2, SBK1, SETD1B, SHANK3, SLC43A2, SPNS1, TARS3, TMPRSS6, TRAPPC9, XPO6

Column: JNE-37-e13499-s002.xlsx-sTable6_egr1-Unnamed_3
Genes (48): ADAM11, AKAP8L, ARHGEF15, ARID3A, ARVCF, CACNA1G, CCDC177, CFAP77, CIMIP5, CNTFR, COL4A2, DOK7, DYNC2I2, EPHA2, ESPN, FOXN1, FXYD2, FZR1, GAD1, GRIN2C, GSG1L, IL21R, IL4R, KATNIP, KLHL23, LARGE1, MAPK8IP1, MNT, MRPS2, MYOM3, NALCN, NBEAL2, NR2F1, NTM, PAX2, PEX14, PRICKLE2, SBK1, SETD1B, SHANK3, SORCS2, SPNS1, TGFB2, TMPRSS6, TRAPPC9, TYK2, USH2A, XPO6

Column: JNE-37-e13499-s002.xlsx-sTable7_pnd1-sp1-Unnamed_3
Genes (41): ADAM11, AGAP2, AJAP1, AKAP8L, ARHGEF15, CFAP210, CNTFR, DNAH17, ESPN, EXT2, FHAD1, FOXN1, FXYD2, FZR1, GATA3, GLIS1, GSG1L, IL21R, IL4R, IL6R, ITPKB, KATNIP, LARGE1, MEPCE, MNT, MYOM3, NBEAL2, NR2F1, OTOG, OTOP2, PAX2, PEX14, PRICKLE2, RFX4, SBK1, SETD1B, SHANK3, TRAPPC9, UNC5D, USH2A, XPO6

Column: JNE-37-e13499-s002.xlsx-sTable8_pnd1-znf263-Unnamed_3
Genes (42): ACP5, AJAP1, ARHGEF15, ARMC6, CACNA1G, CCSER1, CFAP210, DCUN1D2, DNAH17, ESPN, ETV5, EXT2, FXYD2, FZR1, GAD1, GLIS1, GRIN2C, GSG1L, IL21R, IL4R, IL6R, KATNIP, MCPH1, NBEAL2, NEK6, NR2F1, ODAD3, OTOG, PAX2, PEX14, RFX4, SBK1, SETD1B, SHANK3, SMARCC2, TARS3, TBC1D22B, TPCN1, TRAPPC9, UROS, USH2A, XPO6

Column: JNE-37-e13499-s002.xlsx-sTable9_pnd14DMC-Unnamed_4
Genes (46): ADAM11, ADCY2, APBA2, ARL2, ATP6V1C2, BAIAP2L2, CA10, CACHD1, CDC42EP2, CHST11, CLDN14, CUX2, DOK7, DSCAML1, EVC2, FARS2, FGD2, FYCO1, GNG12, HAL, HMCN2, ITGB5, KCND3, KDM4B, LAMA1, MBTD1, MYO10, NIPAL3, NME1, NME2, PACSIN2, PARD3, PFN1, PLXND1, PPP2R1B, RBM10, RIMS2, SLC25A45, SORCS2, SPAG9, SYT3, TIMP3, TMCC3, TXNDC5, UTP18, WAPL

Column: JNE-37-e13499-s002.xlsx-sTable10_pnd14-GSEA-Unnamed_10
Genes (7): DOK7, FGD2, HMCN2, NME1, PARD3, RBM10, SORCS2

Column: JNE-37-e13499-s002.xlsx-sTable10_pnd14-GSEA-Unnamed_11
Genes (9): DOK7, EVC2, FGD2, LAMA1, MYO10, NME1, NME2, PACSIN2, SORCS2

Column: JNE-37-e13499-s002.xlsx-sTable10_pnd14-GSEA-Unnamed_12
Genes (9): APBA2, CHST11, CLDN14, FGD2, NME1, PACSIN2, PFN1, PLXND1, TIMP3

Column: JNE-37-e13499-s002.xlsx-sTable10_pnd14-GSEA-Unnamed_13
Genes (8): APBA2, EVC2, FGD2, FYCO1, LAMA1, NME2, PACSIN2, RIMS2

Column: JNE-37-e13499-s002.xlsx-sTable10_pnd14-GSEA-Unnamed_14
Genes (7): APBA2, BAIAP2L2, HMCN2, MYO10, NME1, PACSIN2, PFN1

Column: JNE-37-e13499-s002.xlsx-sTable10_pnd14-GSEA-Unnamed_15
Genes (7): APBA2, FYCO1, HMCN2, MYO10, RBM10, RIMS2, TMCC3

Column: JNE-37-e13499-s002.xlsx-sTable10_pnd14-GSEA-Unnamed_16
Genes (9): DOK7, FYCO1, HMCN2, KCND3, LAMA1, MYO10, NME1, RIMS2, SLC25A45

Column: JNE-37-e13499-s002.xlsx-sTable10_pnd14-GSEA-Unnamed_17
Genes (9): CUX2, FYCO1, GNG12, MYO10, NIPAL3, NME1, PFN1, RIMS2, TMCC3

Column: JNE-37-e13499-s002.xlsx-sTable10_pnd14-GSEA-Unnamed_18
Genes (8): FYCO1, ITGB5, KCND3, LAMA1, NME1, RIMS2, SLC25A45, SYT3

Column: JNE-37-e13499-s002.xlsx-sTable10_pnd14-GSEA-Unnamed_19
Genes (7): CUX2, GNG12, MBTD1, NIPAL3, NME1, PFN1, TMCC3

Column: JNE-37-e13499-s002.xlsx-sTable10_pnd14-GSEA-Unnamed_20
Genes (9): DOK7, FYCO1, ITGB5, KCND3, LAMA1, PLXND1, PPP2R1B, RBM10, TMCC3

Column: JNE-37-e13499-s002.xlsx-sTable10_pnd14-GSEA-Unnamed_21
Genes (8): BAIAP2L2, CUX2, DOK7, FYCO1, KCND3, LAMA1, NME2, PPP2R1B

Column: JNE-37-e13499-s002.xlsx-sTable10_pnd14-GSEA-Unnamed_22
Genes (9): ATP6V1C2, EVC2, GNG12, LAMA1, NIPAL3, PFN1, PLXND1, SLC25A45, SYT3

Column: JNE-37-e13499-s002.xlsx-sTable10_pnd14-GSEA-Unnamed_23
Genes (10): ADAM11, CDC42EP2, FARS2, GNG12, ITGB5, KCND3, NIPAL3, NME2, PPP2R1B, RBM10

Column: JNE-37-e13499-s002.xlsx-sTable10_pnd14-GSEA-Unnamed_24
Genes (10): BAIAP2L2, CHST11, DOK7, EVC2, ITGB5, KCND3, NME2, PFN1, PLXND1, TIMP3

Column: JNE-37-e13499-s002.xlsx-sTable10_pnd14-GSEA-Unnamed_25
Genes (11): ADCY2, BAIAP2L2, CHST11, CUX2, EVC2, LAMA1, NME2, PFN1, PLXND1, RBM10, SPAG9

Column: JNE-37-e13499-s002.xlsx-sTable10_pnd14-GSEA-Unnamed_26
Genes (10): ADCY2, ATP6V1C2, CHST11, DOK7, GNG12, MBTD1, NME2, PLXND1, RBM10, WAPL

Column: JNE-37-e13499-s002.xlsx-sTable10_pnd14-GSEA-Unnamed_27
Genes (9): ADCY2, ARL2, CDC42EP2, CUX2, DOK7, LAMA1, PPP2R1B, SYT3, TXNDC5

Column: JNE-37-e13499-s002.xlsx-sTable10_pnd14-GSEA-Unnamed_28
Genes (9): ATP6V1C2, BAIAP2L2, CDC42EP2, GNG12, KDM4B, LAMA1, MBTD1, PPP2R1B, TIMP3

Column: JNE-37-e13499-s002.xlsx-sTable10_pnd14-GSEA-Unnamed_29
Genes (8): ADAM11, CDC42EP2, EVC2, GNG12, PLXND1, PPP2R1B, SPAG9, TIMP3

Column: JNE-37-e13499-s002.xlsx-sTable10_pnd14-GSEA-Unnamed_30
Genes (7): ADAM11, CHST11, EVC2, ITGB5, MBTD1, SPAG9, TIMP3

Column: JNE-37-e13499-s002.xlsx-sTable10_pnd14-GSEA-Unnamed_31
Genes (7): ADCY2, CUX2, HAL, ITGB5, NME2, PPP2R1B, SPAG9

Column: JNE-37-e13499-s002.xlsx-sTable10_pnd14-GSEA-Unnamed_32
Genes (6): BAIAP2L2, CHST11, CUX2, FARS2, UTP18, WAPL

Column: JNE-37-e13499-s002.xlsx-sTable10_pnd14-GSEA-Unnamed_33
Genes (6): ADCY2, ARL2, ATP6V1C2, BAIAP2L2, NME2, PLXND1

Column: JNE-37-e13499-s002.xlsx-sTable10_pnd14-GSEA-Unnamed_34
Genes (5): CDC42EP2, KDM4B, MBTD1, PLXND1, UTP18

Column: JNE-37-e13499-s002.xlsx-sTable10_pnd14-GSEA-Unnamed_35
Genes (5): ATP6V1C2, KDM4B, PPP2R1B, SPAG9, SYT3

Column: JNE-37-e13499-s002.xlsx-sTable11_pnd14-plagl1-Unnamed_3
Genes (23): ADAM11, APBA2, ARL2, BAIAP2L2, CA10, CDC42EP2, DSCAML1, FARS2, FGD2, KCND3, MBTD1, NME2, PLXND1, PPP2R1B, RBM10, SLC25A45, SORCS2, SPAG9, SYT3, TIMP3, TXNDC5, UTP18, WAPL

Column: JNE-37-e13499-s002.xlsx-sTable12_pnd14-TFAP2C-Unnamed_3
Genes (15): ADAM11, APBA2, BAIAP2L2, CA10, CDC42EP2, CUX2, NME1, NME2, PARD3, PPP2R1B, SPAG9, TIMP3, TXNDC5, UTP18, WAPL

Column: JNE-37-e13499-s002.xlsx-sTable13_pnd14-SP1-Unnamed_3
Genes (16): ADAM11, ATP6V1C2, CA10, CDC42EP2, DOK7, DSCAML1, EVC2, FARS2, GNG12, HMCN2, KCND3, RBM10, SORCS2, SPAG9, TMCC3, UTP18

Column: JNE-37-e13499-s002.xlsx-sTable14_pnd14_ZNF263-Unnamed_3
Genes (13): ADAM11, ATP6V1C2, CA10, CACHD1, EVC2, FARS2, KCND3, NME1, PLXND1, RIMS2, SPAG9, TIMP3, UTP18
